Paper: PMC7809491 (part 1 of 2)
Gene lists read by software from the paper's tables and supplementary files (Rummagene). Names were converted to human gene symbols, whatever the organism studied; row order is not kept.

Column: 41598_2020_80263_MOESM3_ESM.xlsx-up_Cystic_vs_Solid-Cystic_vs_Solid_up-regulated_genes
Caption: which 2190 were up-regulated and 1144 were down-regulated in the cystic HBs (Supplementary Table **S3**)  Supplementary Information 3
Genes (2173): FBLN5 SH3RF1 SLFN11 SMAD6 P3H2 ITPRIP PPA2 IRAK4 PIEZO1 PHLDB3 CUBN CLDN5 PLPP1 ADCY5 PNCK ATAD3C ATF3 OAF PTGR3 FSCN1 TMEM45A RASSF3 C1orf167 CD93 PNMT NRARP PDK4 MYCL TBC1D2B NDST1 C1QTNF5 MITF BTG2 GIMAP4 SCARF1 CYB5R3 SMO RNASEL GASK1B CD9 DNAJC1 REM1 MYLK4 IL18BP SPPL2A FCGRT TBX15 DLL4 CRYBG3 SEMA3F PKDCC SOX4 VASP TSHZ3 MBTPS1 IRX2 JAM2 NPAS2 PAWR TEAD2 PLAT ENGASE PSRC1 KDELR1 SLC4A2 ADAMTS17 TJP1 RIN2 DIPK2B NOSTRIN NXF1 SLCO2B1 MEF2C RNF213 INKA1 A4GALT DTX1 SLCO4A1 PAMR1 SPG21 GSN SCUBE2 IRX1 RBPMS2 VWA5A BAZ1A THBS3 C11orf96 TOP1MT NETO1 TBX5 MRM1 SPR RRM2 RPL39L RPL26L1 IGFBP6 ADGRL2 TAX1BP3 TM4SF18 EDNRB ANXA1 GNG5 AAGAB FKBP11 IL4R ARHGEF28 TIE1 STAT6 LGALS3BP IGFBP3 EPB41L2 ROBO4 MYO7A PALMD IL13RA1 ECE1 RPN2 ARHGAP18 SLC66A3 TSPAN14 NPM3 DHRS4L2 GIMAP6 LPL BTBD19 ERICH4 PLCE1 DSC3 RXRA SMUG1 RHOA RBM41 SLC2A10 FSTL1 CDT1 LRRC55 GARIN4 APOL4 MECOM GPX7 MDFI ABRACL MAP4K2 BCL11A ST3GAL1 NIT2 DYRK2 VAMP5 ADAMTS5 VAT1 CTNNAL1 UBA7 FGF18 SFT2D2 RPL35 SLC2A4 PRELID2 RAET1E IGFBP2 RBP7 ENOSF1 SAP30 ATP2A3 RPS18 PYGL PRELP CDCA7L AFDN POFUT1 C1QTNF6 RPL36 MLKL RGS4 RPS8 EFNB1 APLN C2CD4C COLEC10 CCND1 C1QA GNAI2 GGT5 NECAB2 THBD MMP14 SEMA6D SLC39A8 PRRX1 KRT8 LTBP4 COL11A1 TMEM87B CPNE5 RAMP3 YES1 COL5A3 BCAP29 USP53 SMOC2 TMTC1 KCNQ1 IRAG1 NDRG1 VAV3 ZBTB9 AASS MAN1A1 NR4A1 TMC6 NID2 GSTK1 MYL6 VWA3A ZBTB7C SLC2A1 SPCS3 EXOC3L4 RNASE6 AHR DUSP6 RHOJ MFNG OLFML2A BAMBI PFKP HK2 LAMA4 NIM1K TMEM74B ARAP3 PHF10 LIMD2 COL8A1 RAPGEF3 SPC24 PIK3R5 ATRAID XRCC5 BTNL9 TRIM45 PLLP OOEP PDLIM1 SVEP1 SYTL2 C1QTNF9B ERBB2 SEMA5B LTBP1 MMP15 BHMT LMOD2 SVIL EVC CLIC4 MYL9 LDB2 PTPRF MPZL1 PTGFR HSPA12B P4HA1 DUSP22 TACC1 LPAR2 SBSPON ADAP2 ATP6V0E1 MAST3 MAF HYCC1 SMCO2 CALD1 CNOT12 ITGA8 SOCS2 LMAN2 DCPS PGBD2 TMEM88 FERMT2 RSU1 TNFRSF13B ZNF503 ZFP36L1 ZNF700 FGD4 EGLN3 CARD10 CD34 ARRDC2 SLC67A1 UBE2Z VEGFB IFT88 ARMCX6 PIF1 TNFAIP1 DIAPH2 PTPN6 RPL22L1 FN1 LGMN RAI14 DEGS1 PDLIM5 ABCG2 ZNF480 ADGRE2 MSX1 SGSH EMILIN2 GZMB EFHD1 VEGFA ARHGAP42 VSIR HLA-DOA UCN CPT1A NID1 TSPAN6 PRDM1 ACVRL1 TXNIP NECAP2 CCL5 NOTCH3 FXN SOX18 INPP5D WSB1 CEBPB CALHM6 RCN3 RSRP1 CD209 DHRS3 TP53I11 MDK RPS24 IL15RA FOLR2 DNPEP CTNND1 ENG VOPP1 WRN CCL3 TSEN34 SERTAD1 UBE2D2 SHKBP1 SIRAL2 THG1L TMSB4X MS4A4A HMG20B CYYR1 CEMIP2 VCL CPXM1 ARL4C EPHA2 RAB36 LMO2 STOM PTH1R GEMIN8 NKX6-1 LBH C2orf81 FMNL3 SLC16A5 BYSL ADCYAP1R1 NEURL1B ETV6 CMIP APH1B CPZ AGTRAP FKBP5 PGF GRB14 ENTPD1 RASAL3 POFUT4 GNLY GIMAP7 SLC38A11 ADRA2C TRIM6 TCAF2 CHCHD5 NEK3 LOXL2 ADRA1D ELOVL1 SLFN12 MCTP2 SHC1 SLFN5 PARP12 ALPK2 TXNDC15 ARHGAP25 MORC4 GSG1L PTTG1IP VGLL4 SIGLEC10 HNF1A PODN CCSER1 MYO15B LAMB1 ZWINT HIGD1B KRT19 RPS16 RASGRP3 GIPC3 ACSL5 IFI35 AK4 IFI44 NPTX2 IMPA2 ZMYM2 COL12A1 DOCK11 SHC2 PHETA2 APOL3 FZD4 S100A4 PARP14 KCNAB1 CDCA2 SPRY1 STING1 TRAF5 PRXL2C CFAP161 CFI FDX1 HBA1 FLRT2 XBP1 LRP5 SAMD9L JAM3 TCERG1L BATF3 PTTG1 NFAM1 PGM5 PDIA3 CLEC14A SHISA5 TMED2 PSMB1 TOX2 TG CDC42EP5 PLCL1 FILIP1L AGER VSIG1 TDO2 EIF4A1 RRBP1 DNAH11 TCIRG1 JAML MRPL42 CFAP46 FAM174B ITPRIPL2 ANXA2 FRAS1 SGIP1 ATG16L2 FABP4 CBY1 ARID5A RPS27 CALU PITPNC1 VAMP8 IFITM3 MAD2L1 PARM1 ABI3BP SGMS2 SH3GLB1 LILRB2 BHLHE40 CAST CA1 FMOD BACE2 LYPD5 GPIHBP1 TRAM1 EMP1 TACSTD2 CPPED1 BCAT1 C5AR1 CRTAP SOCS3 TREX2 GRAP SERPINE1 TSPAN12 ANKRD31 MIDN INTS7 LAPTM4B CDA NOTCH4 EGR2 RPL10 TXNRD3 EFNB2 CBFB DYNLT1 FBN1 SNX3 ARHGAP29 NOD1 CD63 SPAG17 MS4A14 B3GNT7 ABL1 TMEM106A ITGA7 CYP39A1 CRACDL PVR DLX1 DCHS1 FYCO1 DGKH GIMAP8 LRRC28 RNF135 TNFRSF10D INTS3 CC2D2B STARD13 ADSS1 CDKN2B RPLP2 LIMS1 DUOX2 MBD2 PDE4D PAM IL10RA SEC11A GMFG HES4 SNTB1 IFNAR2 CRYAA MR1 IER2 TGM2 CCDC74A MLPH SSR4 COL1A2 CMTM8 PPP1R15A NRGN BCAP31 PCTP LAMA3 ANGEL1 EPS8 ATP10D RARRES2 MAP3K7CL SLMAP CITED2 VWCE HMX1 ARHGAP24 KIAA0040 MYH9 ZDHHC4 CKLF TRO TES CCDC50 IRF1 MAPKAPK2 ARLN SLCO2A1 LPAR3 PPCDC GOLPH3L TNFRSF21 RPL27 RBMS2 PSTPIP2 DRAM1 RPLP0 EPAS1 CDK2 ANKRD50 NR2E1 PROM1 FES TMEM216 RHBDF2 ANKRD10 IL34 CD79B ERICH1 WDR93 ORAI1 TRAM2 ITGB1 SLC25A45 WIPF1 FHL5 LRP10 TMEM44 CTDSP1 ZNF311 FHOD1 PIGM TC2N BCAM DENND2D MGAT1 STAC2 VKORC1 CALR WDR86 ZNF813 IER3 BDH2 FKBP1A CALCRL HSP90B1 EDNRA ACTN4 LAPTM5 POGLUT3 MSN SORCS2 CPM LYPLAL1 PNRC1 MIER1 RIPPLY3 FLNA SUSD2 APOLD1 SELENBP1 RND3 GHRHR PLAU NCALD TMEM150C TP53BP1 KLF10 IVNS1ABP MN1 SBNO2 STARD8 TP53AIP1 OSMR SERPINB6 UPK3B TENT5A PRKD2 GRM8 PDIA4 TMEM131L DOK2 GBP2 CLIC2 DECR1 KCNN3 MFGE8 SH3BP2 ADA TNFRSF1A TAMALIN GNL1 OLFML3 HAPLN3 NHERF2 MBOAT1 HEG1 SERPINB9 LRRC25 STAB1 DYNC2LI1 TMEM164 COL4A1 RFT1 MRPL51 TIMP3 HEPH NPC2 SMN2 TMEM123 DLC1 TRIOBP FUCA1 MYDGF GNS MAGED2 SURF4 TRIM38 SCGB2A1 SPINK1 C14orf39 MAST4 PTCHD4 EGFLAM SRARP PSME4 BCL3 TCTN3 USB1 SEC61G KLF2 FKBP7 TP63 GRN TACC3 TEK MAGED4B IRAG2 SELP ITGA11 TNFRSF10B PUM3 IL2RB PTPRM TDRP HSPBAP1 SQOR RAMP2 TNNT3 ZFHX3 PHF11 CCDC8 COL5A2 ANXA11 AFF1 POPDC1 FCRL5 ABCC3 CKAP4 PTPRK PDE1C ARHGEF37 SS18 CETN3 TP53 ZXDA UTRN SOX9 SHROOM2 CLMB PLCB2 CCDC102A SIGIRR MANF RHOC TPX2 TNS2 SYMPK ICAM2 COL14A1 MXRA8 INPPL1 CDC42EP3 TRPV2 RASIP1 SOSTDC1 FLT4 MYO10 LAPTM4A ITGB2 RNPEPL1 F2R SGCA RBM28 NFATC4 OSCP1 SNRPG AXL PARVG LCLAT1 ZC3HAV1 PDIA6 ARHGAP17 NES SLA RGS16 PARVA TMC4 SLC8A1 CASZ1 SELENOS STK24 EYA1 RPS15A RBM22 ARHGEF1 FAM193B MARCHF3 RHPN1 LTBP3 PBDC1 MOV10 ASS1 GPC6 FAM174C GYPC GPER1 CARD8 ZNF691 RPS4X MYBL2 HLA-A KNTC1 CPAMD8 NFKBIA BIRC2 AEBP1 LIMS2 EML3 CLXN B4GALT4 L3MBTL4 PLXDC2 NAA38 HLA-DRB1 VAMP3 NR1H4 INSR ZFX TAGLN CYP27B1 LGALS3 TMCC3 VWF NADSYN1 PTGFRN UACA TMEM208 NHSL3 EGFR HEY2 MRC2 CNN2 CRELD2 CD247 STC2 SDC1 OBSL1 COL4A6 SERPINH1 AEN TGFB1I1 UNC93B1 INHBA TMCO1 LRRC27 CTTNBP2NL MMRN2 CARD6 ELFN1 DGKB TIMP2 SNX32 SYPL1 SMC6 EPSTI1 FAM114A1 SAMD5 FGD6 C1QTNF7 EPS8L2 CAV2 ANPEP TRPC6 THSD1 SH3TC1 CASP10 MICALL2 SOD3 EDA PRSS16 LRRFIP1 RRM2B TRPM4 NRM PDZD11 INF2 DUSP1 CMKLR1 FRYL E2F3 DENND3 ISLR IKZF2 TINAGL1 OS9 AK7 SCAMP3 ADAMTS10 PDGFA FOXC1 ERGIC3 TPT1 COLEC11 ADAMTS12 ISG20 ETS1 MAFB NUP93 MGMT RELA PSMA4 UNC5B NPHP1 EXO1 MRPL23 NQO1 KIAA1671 PDCD6IP TRIB2 PDE4C CCN1 IQGAP1 DAPK2 TPK1 PRICKLE3 MCL1 RASA3 MEAK7 GLMP PROSER2 KCNS3 DLG5 PDCL3 EYA2 LTF TOMM34 ARG2 COLGALT1 NME8 RPIA EPS8L1 ARPC1B PTPN14 APBB2 IFI16 ETS2 IDE ESAM EPB41L4A UBALD2 SLC46A3 KIRREL1 CHSY1 RNF24 PHYKPL MICALL1 UVSSA RCSD1 GLIPR2 OAZ2 GIMAP1 TIPIN SH2B3 ELK3 GALNT18 CCNYL1 TWIST2 OSTF1 CHD1L DYM MYO1G IRX5 TPO LSR DPP7 C7 KRT17 CDKN1C DOCK6 PRKX POLR2G FOXS1 MORC2 ZSCAN20 LOX RGCC SYNPO HSF4 RPS20 MS4A7 TNFAIP2 C2CD2 EHD4 HYI CD163 TESC HLA-C GJC1 ARHGAP31 OLFML2B HM13 ID1 GUCY1A1 TM4SF1 ADISSP MAP3K1 ZNF140 SYNPO2 OSTC ESPL1 CRIP1 TGIF1 EFHC1 SPSB1 HSBP1 CDH13 DSC2 PABPC4L CPSF3 CCN2 CHPF PPM1F FGL1 CYB561 ALPL HDLBP MAP3K20 CASQ2 RPS3 GIMAP5 RGPD5 FAM221B NCF4 PDE3A DNASE1L3 KIFC3 APOBEC3C SELE CAPN12 PHACTR2 DCUN1D5 MOB1A ADIRF LTBR SLC43A3 COL2A1 CLIC1 SYCP2 TMEM60 CCL26 MYH11 PLAAT5 GEN1 CASKIN2 CD74 C1GALT1C1 MIPOL1 SLC7A5 KANK3 CD3E NUP37 COMMD6 KLHL31 RGS1 SYNJ2 TMEM181 TH FSTL3 ZNF559 NDN ADM HEYL CHRDL2 CTSO IRF3 GPR153 DLL1 RHBDF1 RAB13 RTL8B PLEKHA2 SLC35A2 DERL2 TM9SF2 FNDC3B EZR CACNB1 CD59 WNK2 VASH1 STEAP1B PLEKHG4B PLVAP LPCAT1 ATP10A ANO5 GAL3ST4 HBE1 BMP4 CCDC71L RAB8B EGFL7 SH3RF3 RAPGEF5 VPS37B SDR42E2 EMP3 PPIB PTGIS PANX1 RPS9 ZAP70 SLC24A4 FOSL2 ZNF26 ZEB1 CPNE8 NT5E HBD TGFBR2 FGR GAR1 SNAPIN CEBPD IL17RD GJA5 HLA-F FEZ2 TCF7L1 ERG PARD3B TMEM273 MS4A6A SLC2A3 TNS1 NTN4 LRMDA CLCF1 INTU HECW2 LMOD1 ALPK1 RHBDD1 CASP8 IL1R1 IL32 MYO1F DDB2 MRPL17 PRSS23 ACTA2 AGPAT2 DCTN5 YIPF1 TSPO PCDH10 EIF3D IMPDH2 CD1C MMP19 NECTIN2 ISYNA1 LRRC17 BMF ITGA9 GSDMC RNASE1 PRG2 SMAD3 EDN1 TMEM26 CDC6 MYL12A PIGN PHLDA3 E2F1 KRABD3 FMO1 ERMAP FBXL13 AGRN GRB10 RFTN1 COPZ2 INSIG2 FZD8 HOXB6 MEGF6 FAM241A LASP1 STAT4 BCS1L SLC29A4 RUNX3 PPP2R5A CCDC40 NFATC2 TCF3 CPXM2 TMEM59 PPP1R14B JAG1 ZNF101 ANO6 FGF11 AP3M1 SLC16A3 PLPPR4 ARID5B JUN RHD IER5L GZMM LITAF ZNF701 NRP2 HDAC7 MYLIP CRIM1 WFDC3 ITGA10 PRF1 TGFB1 PEAK1 PABPC1L NXF3 HERPUD1 MAD1L1 RREB1 MMP2 MKRN3 IL6 SCARB1 MMP1 EHD2 MAN2A1 ATG14 ATOH8 SAP30L WBP1L CYBA NKG7 PXDN PHF13 TLE1 EIF4A3 TRIP10 ARFIP1 RIT1 CA12 FAM111B CYTH4 VPS41 NAMPT PLOD3 CELSR1 MAP7D3 RNPEP SLC38A10 FAM20A FANCI SNX33 CMTM3 BZW2 SLC44A2 TMEM101 FAM162B SRL ANTXR2 ADGRL4 PXN PLAUR RABEP2 CX3CL1 NME1-NME2 NLRX1 NAP1L1 SERPINB1 CYBRD1 AQP1 C1orf198 ARHGDIA DDR1 LATS2 WWTR1 CAVIN1 LZTS1 RHOG MCM3 LCK UGGT2 CKMT2 PPFIBP1 HDAC9 GAS6 PDLIM7 LGALS4 DBNL TNFAIP3 SH3BP4 BCL6B HGF CDCA7 CYRIA CEP128 FARP1 MSRB3 MYOZ1 RIPOR3 HDAC1 PLEKHG1 CDK6 HSPB3 WWP2 CASP7 TCIM G6PC3 LGALS1 FOXF1 RPL9 IL10RB BST2 TGFB3 SF3B5 PRICKLE2 MFAP2 CRACR2A DISP1 CDK2AP1 GABRE TMED9 LRRC32 CAPN8 PARP4 SEMA5A RERGL SCAMP2 COL6A2 RARB HSPB7 PPP1R3C NIBAN1 TMEM217 HDAC4 HLA-DQB1 PHLDB2 EFEMP2 SMARCE1 NOP10 COX4I2 S1PR5 LAMP1 CSPG4 VSTM4 GAB3 S100A10 DMKN B4GALT1 S100A11 SNX18 NHS RGS5 COX7A1 ERP44 CRISPLD2 FLNB RILPL2 ZNF395 CDKN2A NPNT SLC1A5 LTK GDPD3 VCAM1 NCBP3 CYP3A5 SLC12A2 RPL12 MBNL1 TERT GALNT14 SLC52A3 FAM43A ACOT9 PDE1B FAM110A SIPA1 FLVCR2 ISL1 SFXN4 TMEM18 ITGAL SLC35D2 MTCP1 ATF7IP2 CLGN INPP4B IER5 ADGRD1 SSR3 PCDH12 EMCN ARHGEF10 PKD1L1 SLC50A1 SP140L NLRC5 ILK THBS1 RASGRP2 AP2S1 SPNS2 RIPK2 DUSP23 MTAP MTHFSD FIGN C5orf15 NOTCH1 RPLP1 DAD1 SLC35F2 RASGRF2 SORT1 MYLK2 RPL37 ARPC5 CD14 EIF4EBP2 HTRA1 EGR1 PARVB GRPEL2 SLC38A5 AXDND1 PLK3 KIF26A RPL31 TOR4A ZCCHC10 GRK5 NRP1 B3GNT2 RBMS1 PRR5L DPEP2 COL5A1 NGLY1 SLC30A2 SULF2 SVIP SLC6A16 UAP1L1 AOC3 PTK7 TMX1 KIAA1217 FANCE PTPN7 CXorf38 TNF MET NUCB2 CASP1 CSNK1G1 SMAD9 LOXL3 PRDX4 LAYN IPO11 ZHX2 RGS3 LYL1 PFN1 EPOR NT5DC1 NEDD4 GNG11 HSPB6 COL3A1 MGST2 INHBB NOVA2 COL21A1 KANK2 GUCY1B1 SEC63 PTPRG SIX1 AMN PDGFRB DARS1 ARL15 TTC27 CA2 NAALADL1 COL23A1 ABCG1 BRMS1 ITM2A IFITM2 RPL41 TMEM50A GJA4 IRAK3 BAX FOXF2 CDH5 SMCO4 SH2D3C BGN GNB2 CD276 CAVIN2 F8 FOXP1 USHBP1 HOXB3 SAT1 IFI27 SGCG DNAJC15 KLHDC8B LPP EFNA5 ARL4A TOMM6 KDR SNX7 ELMO3 STT3A PRMT2IP ARRDC4 PLOD1 BET1 SMIM30 UTP20 COLQ EML1 RAB20 NR5A2 KDELR2 REEP4 PTP4A3 LAMB2 RSPH3 HYAL2 KLF4 GBP3 H2AJ LAMC3 STS PHLDA1 RNF144B GMIP AKAP13 MYOZ3 HES1 LBX2 ALKAL2 EBF4 SOX13 LGALS9 WDFY2 CD2 KCNQ3 ATAD2 PLXND1 SSR2 ID3 CHRAC1 BAIAP2L1 CLPTM1L PPP1R26 TXNDC5 PPM1N SMAD5 ECHDC3 PRX MCAM SF3A3 RARA DCTD LEF1 HMGB2 TRPM6 TPST2 DTX2 SOBP SLIT2 COXFA4L2 OCIAD2 WTIP SLN DEPP1 ASAP1 ITPA NOS3 SOX11 CD4 DAP SLCO1C1 SERTAD3 PELO RGS2 NMB SORBS2 DNAJC3 RPL36A RPH3AL ADAMTS9 MYADM SOST CAPN5 CALHM2 PARD3 SLC13A4 JAK3 CNPY3 SPRED2 SMTN YBX3 JAG2 HBG1 SYTL4 TGFBR3 COL6A3 CXCL12 FANCL HSPG2 SLC40A1 CD36 CDKN1A SUMF2 CCND2 PPARG ITGA1 FGD5 PRR5 PHACTR4 NR1H3 RCBTB2 CDC42EP2 TIPE1 TNFRSF1B LCP2 POU3F1 MYOF CLEC4E IRX3 GATAD2A IGF2 NUCB1 SIVA1 KIF7 NR2F2 FAM110D RPL39 PDE7B PDE8B TSKU H2BC12 MYLK APLNR ACLY AJUBA WASF2 KRTCAP2 NPPC CREB3L2 LMNA TNFRSF19 EXOC3L1 ARMC5 GPX3 TNFRSF4 CSRP2 SIGLEC1 CASP4 FRMD3 RPL19 TBX19 MLYCD TPBG CACNA1H PCMTD1 HJURP NOX5 SCGB1D2 ECM1 ADGRF5 HOXC9 ARHGDIB SORCS3 PALLD COL1A1 TPM2 CCM2L NOL3 FKBP10 LAMC1 CD58 FOXL1 TBX2 RRAS AFAP1L1 SLC29A1 CILP KCTD15 CCDC102B CANT1 NFATC1 RTN4RL2 IGFBP5 SLC43A1 MARCHF6 MYC PDE2A MYCT1 RHOQ FKBP9 CDC50B SIK1 LHFPL2 CDC20 TFAP2C TBC1D1 SYDE1 CAV1 FRZB CD164 PNP CLEC3B FILIP1 PRKG1 ARSD HSCB IGFBP7 TMSB10 ITIH5 TCEA3 CARHSP1 WDR26 PLXNA2 RESF1 PTPN9 DEF6 CLEC11A PIEZO2 TMBIM4 ZNF114 MPZL2 CRIP2 ADAMTS7 CFH MMP28 SPINK5 CD300A SLC39A7 PLEKHG2 PCSK6 SIX5 EIF4EBP1 IL18R1 RPS6 ENPEP UNC119B VWA1 RASL12 PCDH17 HAAO TEAD4 LSP1 GPX1 FRMD8 ID2 SRSF6 MLEC RASAL1 CLK1 TNFRSF12A EPO WDR5 PALM2AKAP2 FBLN2 A2M NEDD9 SLC6A5 TAGLN2 CFAP52 TEAD3 KLF8 RANBP17 ZG16B TAL1 CDK18 CLBA1 CCDC167 SP100 TCF15 PTBP1 CRNKL1 TNIP2 MAN2B2 ABCB1 HHAT PEAR1 F13A1 ADCY4 DYSF RAB32 GCC2 D2HGDH ITGA6 IL7R EMP2 BOC PLXDC1 YAP1 MLIP APEX2 EEF1D ARHGAP10 IGF2R PCOLCE2 FBXO7 DOK5 BRCA1 GFPT1 PKIG PLCD4 XAF1 WNT10B WDR13 APOL6 KCNE3 SPRED1 SNED1 CYP7B1 SNX21 CXCR4 NRAS COL18A1 CALHM5 PALD1 EPB42 MAGT1 ELMOD2 SLC7A2 RHOBTB1 RPTOR SEC61A1 ATP8B1 ANXA4 IFNAR1 ART4 GCNT2 BTG3 C1QTNF1 AMOTL1 PLIN3 FBLIM1 NASP DAB2 EMX2 ACTG1 PODXL FXYD5 RECQL DUSP7 PCDH1 PMP22 ARL1 ARHGAP45 CTSK ARSL CKS1B CD248 NENF FAM120AOS RFX1 ARPC3 RUNX1 SEC24D SLC39A14 CTNNA1 TYROBP MYO1C NUMA1 SH3BGRL3 PMEPA1 PLK2 RABGAP1 RAP1B APOL1 HLA-E MAP3K11 QSOX1 FHL3 MAPRE1 IL27RA BMPR2 MAGED4 COL4A2 PTGER3 SYT8 SPAG4 CSRNP1 ZFP36 SULF1 P3H1 AKNA CHST14 MYL12B SIPA1L2 ADAMTSL2 ZNF467 GLIS3 CHST15 SSUH2 SERF2 THY1 P4HB ADK SH3KBP1 POLE4 BMPR1A MYO1E FLI1 TCAP MED15 PDGFB TRIP6 SPARC TMEM37 TP53I3 PPP1R3B CLCA2 FOXO1 RGL3 MGP SGK1 PLAC9 S1PR3 TNFSF18 PLOD2 RPL23 OST4 KCNE4 ABCC9 ADAMTS1 FHL2 IL11RA ATP2C2 PLP2 MCHR1 PLCG2 RPL17 ANXA5 BDKRB2 SERPING1 CACNA1C SEC61B PDCD4 CDC42EP1 FOLH1 DHX40 ZMYND15 PLIN2 ACTB MARVELD1 PDE5A NKD2 IMPACT DNAH9 YIPF4 SLC26A11 PGGHG DISC1 PXDC1 TFPI ZMAT3 PLEKHH3 LDLRAD2 RASAL2 RPS19 RBPMS RPS14 ALX4 LPAR6 TPPP3 CHST2 SOX17 LRATD1 MOXD1 CD151 POMP PRCP MASP1 SLC16A1 CD7 BCL7C CPNE2 ZFP36L2 HOXB2 GATA2 MYL4 NFKB2 ZDHHC1 RMI2 PROS1 RERG SRD5A3 HSPA5 WWC2 RTRAF CNN1 IHO1 PTPRB SDF2L1 CLEC2B TBC1D26 EPHB4 SCRG1 HCLS1 FANCF CYB5B MYO1B EHBP1L1 ALPK3 FAM167B PLAAT3 FBXL7 ITGA5 MPPED2 HMOX1 TEKT2 PRKCH SUB1 ANGPTL4 EMILIN1 LCA5L CAP1 TNIP1 CDH6 ARPC2 ABI3 JCAD SPRING1 TPM1 HIC1 PSMB3 KCTD10 TNFAIP8 SMIM10 CHCT1 ST6GALNAC3 WDR1 TGFA GRAMD4 SLC45A2 TEAD1 FOS MAP3K8 TGFBI RPL23A IGSF3 LRRC42 PRKD1 DCN MAFK PSMB8 IFNGR1 CTSC TIMP1 TMEM204 BMP5 ADPRH STN1 C19orf18 PSME1 SLC12A7 CCDC122 ACE GNG12 ACTN1 ADGRA2 TDRD3 AKR1C3 NIBAN2 KITLG IGFBP4 TNFSF10 STK32B C1orf115 MDFIC TMTC3 FAM111A CLEC18A RPS27L RPS2 SPRY4 CLDN4 SLC5A8 PML ARHGEF19 CXCL16 HLA-DRA BSG GBP4 TBC1D22A SUMF1 PDE8A EFNA1 SWAP70 PPP1R18 TRPC3 GALNT10 RPL7A TK2 STYK1 RFLNB SERBP1 ZBTB42 HSPB1 SCNN1A MMP17 CAVIN3 HLA-B S100A16 SRGN HSD3B7 TNFRSF14 MRPS6 RPS3A FJX1 VIM GADD45B DOCK2 GSDMD PFKL FAM20C HYAL1 CD109 NUDT4 GNAI3

Column: 41598_2020_80263_MOESM3_ESM.xlsx-up_Cystic_vs_Solid-Unnamed_1
Caption: which 2190 were up-regulated and 1144 were down-regulated in the cystic HBs (Supplementary Table **S3**)  Supplementary Information 3
Genes (2166): KIRREL1 FAM110A NHSL3 VEGFB DBNL PGBD2 HLA-E ITIH5 ARHGAP31 CACNA1H FNDC3B TMEM44 AFDN MPZL2 KCNE3 SNX32 COL5A2 IGSF3 SORCS2 MBNL1 NDRG1 SLC40A1 SLC35D2 MYO15B GSTK1 TMEM88 ZBTB9 MITF EPS8 FRMD8 ARHGDIA CXorf38 OSMR PIEZO2 SCGB1D2 DCHS1 SORCS3 MRC2 C1QTNF1 MAST4 SMCO4 PABPC4L ARHGEF10 INTS3 HGF CD34 GYPC TNNT3 NPAS2 SCARF1 RNPEPL1 PTCHD4 IRAG1 FOSL2 TFPI ADGRL2 CLEC11A DNASE1L3 TAGLN2 CCDC74A IER5 SMAD9 PRKG1 IL1R1 SLC16A5 CCDC40 LMNA ABRACL HAAO INSR PCDH10 ITGAL LRRC32 EFNA5 MASP1 SLC2A3 PSRC1 CASKIN2 DISC1 CRACDL QSOX1 SPARC CILP TNIP1 SERPINB9 LOXL2 BATF3 SMAD6 SHC1 ARHGAP17 CDA SERBP1 ELK3 EIF4A3 LTBR NETO1 LRRC28 CYB5R3 PROSER2 L3MBTL4 HMG20B MLYCD CFAP52 GRN SPG21 FAM174B CPT1A APBB2 OAZ2 RPL23A RFTN1 TRPC3 CFAP46 UNC93B1 S100A16 ERGIC3 AEN CAVIN2 TRIP10 SLC66A3 MR1 KDR PDLIM7 GIMAP5 ADGRE2 RPS6 WRN CRIM1 EDNRA OAF LAPTM4B EMP3 ABCG2 AJUBA ARHGAP29 BCAT1 DLL1 ADAMTS12 TGFA TCAF2 SMARCE1 RABEP2 RPL9 ZNF691 ADGRE5 KANK2 MYO10 GRAP CBY1 PIGN FAM110D VWA5A TCEA3 LRRC27 CKLF ADAMTS1 PDLIM5 HYCC1 RFX1 CKAP4 ART4 EPSTI1 TDRP CCDC122 ERP44 EDNRB ADAMTSL2 KRTCAP2 NRP2 ERG RASAL1 LMAN2 AASS FMNL3 COL21A1 NPC2 PLK2 TOP1MT CAVIN3 ACVRL1 RERG SERPING1 RPS4X DUSP6 MYL6 TRIP6 RPL17 EGFR TMEM18 AP2S1 CC2D2B TGM2 WNT10B LGALS1 RAP1B BCL6B SEC63 DEF6 LAMB2 STT3A ARL4A PLAU ATG14 TERT BTG2 SLC24A4 BZW2 MARVELD1 CTSK RPS19 ATP10D PCDH17 TRIM6 LGALS9 FRYL GDPD3 TP53I11 VSIR PNCK P4HA1 NEK3 HEY2 PDIA3 ARL4C GJC1 BMPR2 SERF2 MDK MYOF IRX1 HLA-DQB1 UNC119B CXCR4 MAN2A1 GBP2 SEC61G GPR153 ARPC5 LAMB1 SLC35A2 CPSF3 GALNT18 BDH2 WFDC3 FAM43A CDC42EP1 PALD1 CDC50B MIDN CTTNBP2NL FOLH1 GADD45B DOCK2 POU3F1 ADIRF PDIA6 LCP2 IL32 FUCA1 RNASE1 MYO1C SEC61B EML1 INHBB TMEM181 PHACTR4 TMEM217 PTH1R HLA-C PFN1 GATAD2A ZFHX3 NOD1 SEMA6D JAK3 MLKL SAMD5 NR2E1 TREX2 HDAC1 ZNF467 KLF2 G6PC3 COL1A2 KCNE4 XAF1 MTAP SGCG ATAD3C POGLUT3 PTPRM LAMC1 MYLK2 AKAP13 SNX18 ROBO4 BMPR1A RNF213 VAT1 ELFN1 DNPEP MYH9 AXL CACNB1 MIER1 DLC1 FKBP1A PDGFB SLC2A4 CDC42EP3 SMIM10 LAYN APLNR SGCA ZG16B CEP128 CDC42EP2 DDR1 PRICKLE2 LRP5 ANXA1 FCRL5 ADM TM9SF2 PDGFA PLEKHG2 SPR PLPP1 ANGPTL4 PHLDB3 PLSCR3 PNP KRABD3 TBX5 ATF7IP2 TXNDC5 OOEP CASP8 TMC4 FANCL PARM1 ENPEP NOVA2 CAST USP53 BAX FBLIM1 COX4I2 ELMO3 FBXO7 INPP5D MRPL51 SLMAP RPH3AL SYT8 SURF4 MAP4K2 TOMM6 BMP4 PABPC1L NECTIN2 IGFBP5 RAB32 PSME1 SLC67A1 PDE4C TSHZ3 PARD3B CHRAC1 SYNJ2 PRCP RASSF3 MAP3K7CL LMOD1 SPRED2 FKBP11 CPXM2 TNFRSF1A C14orf39 GZMB GUCY1B1 IGFBP6 ZBTB7C SS18 HSF4 MBTPS1 RBM41 OSTC ZNF140 MCL1 MMP2 INF2 USB1 NME8 TNFRSF4 EMP2 NENF ARMC5 IGFBP7 GCNT2 VWA1 KANK3 RIPOR3 DEGS1 IER2 SRGN TFAP2C ATOH8 EML3 MECOM OST4 DOK2 ATP8B1 RNPEP PPA2 HSPG2 ZNF813 SLFN12 PLAAT3 DOCK6 IFT88 ARID5A NLRX1 WDR1 CAPN5 YAP1 CDK2AP1 RCSD1 WDR13 RASGRF2 VEGFA PROM1 ITPRIPL2 C1QTNF9B CSPG4 GBP4 FAM167B ZSCAN20 HNF1A PCOLCE2 HSBP1 SPRY4 BACE2 PARD3 PRKD2 LPP RPL31 TMTC1 MEF2C FAM111B NOTCH4 RRAS AOC3 CHST14 NT5DC1 ARSD SLC43A1 TK2 THBS3 ZNF701 LSM8 PLIN2 RAET1E CD276 ANO5 CD109 ADK MSRB3 TSPO PDE8A ARHGAP10 HOXB3 CDK18 PIF1 SLCO2B1 NRARP HEYL CX3CL1 LIMD2 KIF26A NR2F2 ZNF101 TEKT2 CDH6 ETS1 TPST2 CTNND1 NAP1L1 HYAL1 MMP19 CD163 ARHGDIB SULF1 TMEM204 SEMA5B MFNG MYH11 FKBP7 CPNE8 ABCC3 ACTN1 ARHGAP45 C1QA CCND2 KLF4 F8 TRAF5 RPL36A AKR1C3 DYM KCNQ1 BCAP29 TCIRG1 TCF15 TOMM34 TMEM131L PLEKHG4B ITPRIP MGP COL6A3 GSN GNS FLNB DUSP7 PDCD6IP TIPIN RPS14 FMO1 CASQ2 SYNPO2 FBN1 CLEC4E NECAB2 DYSF SLC39A14 CLGN PRDX4 HLA-DRA SH3GLB1 TCAP S1PR3 SMIM30 MYDGF APOLD1 RUNX3 WDFY2 BCS1L ASS1 ARFIP1 NCF4 IRF3 GRAMD4 PDIA4 APOL3 FYCO1 TNFRSF1B SEC61A1 SLC43A3 BTNL9 IFI35 CNN2 FRAS1 FANCE MYOZ1 TMEM87B ARID5B TMEM37 DENND3 ITGA1 SLFN5 RPS3A SYCP2 MARCHF6 PLCL1 IL10RB SFXN4 RBM22 POPDC1 IMPACT UBA7 LRRC42 SSR2 KIAA0040 BRMS1 A4GALT TCTN3 PRX OLFML2A COL11A1 MPPED2 INSIG2 IKZF2 ADAMTS5 CEBPB CFI COL4A6 ZHX2 DERL2 DHRS3 NDN COL5A1 ALPK3 MTHFSD PLOD3 ADAP2 AGPAT2 EPAS1 APOL6 SERPINB1 LRRC25 LPL PDK4 ELMOD2 CD247 MYO7A LCA5L RBMS1 TNFSF18 TBX19 PPP1R18 CSNK1G1 SLN FILIP1L NUCB2 TMEM123 RAB13 PARVA ATP6V0E1 RASGRP3 CPNE5 SYTL4 KLF8 RPLP2 PHF13 CDK2 IL2RB SOST RAI14 PTPN6 YES1 PTPN9 FOXL1 LRATD1 H2BC12 IQGAP1 TMEM59 MAF FHL2 CLEC3B SLC45A2 ECE1 CITED2 SLC38A11 ARPC3 PARVG CRYBG3 EFHD1 NR1H4 RBM28 RPLP0 IL10RA SERPINB6 FOXP1 UNC5B PTK7 MAGED2 LMO2 EPOR DCUN1D5 PTGIS TEAD4 HES4 ARHGEF1 PCSK6 PDE3A DGKH COL2A1 SLC13A4 PDCL3 CSRP2 IGFBP2 DAB2 ADGRD1 CHST15 D2HGDH RHOA PDE5A SH2B3 SP100 PRR5L EIF3D MPZL1 RPS18 INPP4B IL7R ITGA11 FGD5 MYCT1 TXNRD3 TP53AIP1 STAB1 HLA-DRB1 CBFB ARHGEF19 SERPINH1 KIFC3 EMP1 IRAK3 VASP TRPM6 MAD1L1 RMI2 SRSF6 CDCA7 SLC50A1 SLA INTU CCDC71L AEBP1 CHCHD5 PXN BCL11A GLIPR2 CD36 FES PBDC1 FOS PLIN3 MYCL FAM120AOS DAP RHOJ PSMA4 MYLK4 KDELR2 RHBDF2 TPM2 NFKBIA CKS1B NRAS MFGE8 MYL4 HES1 NRGN PLCE1 CD93 TIMP3 TENT5A MS4A14 CRNKL1 SYPL1 DSC3 IVNS1ABP MS4A6A TCERG1L ARHGEF37 RPS27 NHERF2 PDGFRB IRX2 FHL5 NDST1 PIGM OS9 CD2 PDLIM1 ISL1 PTGFRN STN1 IL13RA1 DENND2D WSB1 COLGALT1 ATF3 CYBA PARVB CRTAP PRICKLE3 VWCE TOX2 SRL IL34 CDKN2B SHKBP1 JUN TCF3 HSCB TP53BP1 C19orf18 LEF1 HOXC9 SLC39A8 APEX2 VAMP8 CYP7B1 YIPF1 GNL1 TM4SF18 TEAD1 LBX2 IGFBP3 CLPTM1L ARMCX6 LAMA3 SPINK1 HOXB2 C1QTNF6 FAM114A1 ATP10A FAM111A SH3TC1 GIMAP7 EXOC3L4 FBLN2 PIK3R5 GRPEL2 ARHGAP18 SIK1 NID1 SNX7 ITGA10 PCDH1 SLC26A11 RASIP1 EPHB4 ZEB1 EPS8L1 HSPA5 GGT5 CLIC4 C2CD2 MGST2 GLIS3 SLC5A8 FABP4 CMKLR1 FANCI LAMP1 PLXDC2 IL4R GPER1 ZNF503 CANT1 GHRHR TTC27 PROS1 MMP1 OBSL1 KCTD15 TMEM101 EGR1 SNTB1 CDH5 MICALL2 SPAG4 RARA GIMAP1 FXN NIBAN2 GUCY1A1 NOTCH3 SAP30 IER3 DAPK2 PLAT CA12 SSUH2 ITGB2 TMEM60 FGF11 CYP3A5 BAIAP2L1 SEC24D DNAJC15 CCDC167 ETV6 MYBL2 MYOZ3 PDE7B NMB GAS6 SELP SPNS2 LOX NHS NOP10 ITGA5 DHX40 EMILIN2 TAX1BP3 TSKU TDO2 WASF2 EFNB2 SF3A3 TAMALIN TMEM50A REEP4 ARPC1B RFLNB DLX1 CDC42EP5 RNASE6 AGTRAP OSTF1 MBD2 PKDCC ABL1 DUOX2 SLC30A2 HSP90B1 PCTP RASAL3 NOL3 ZFP36L2 CD58 RHD MAD2L1 DIAPH2 CPZ DYNC2LI1 RAMP3 FBXL13 CASP4 BCAM CLBA1 DTX1 CD7 RNF24 PRKCH IFI16 DLG5 TXNDC15 B4GALT1 TPT1 RPS8 TNFAIP8 FAM174C MYO1G BTG3 SPAG17 LRRC55 COL4A2 TBC1D26 RPL7A SMAD3 CMTM8 RPL10 LRMDA GNG12 LTBP1 PLAC9 CAV1 LAMA4 FEZ2 RPL27 CCSER1 PAWR IRAK4 SMC6 RPS24 FAM162B PDE8B NLRC5 THBS1 BST2 GPX7 GIPC3 HDAC9 FSTL1 ZBTB42 TEAD3 DUSP22 APOBEC3C NKX6-1 RARB RNASEL NCBP3 CD79B ATAD2 MAGED4B CDK6 GPX1 COL8A1 GLMP HSPB6 RHOQ RGS1 KCTD10 RERGL SCUBE2 AFAP1L1 PLCG2 THBD DYRK2 HDAC4 CCN3 RPTOR ARL1 GSDMD HEG1 PRKD1 RIT1 TMCC3 TMEM208 PHACTR2 SLC35F2 MN1 MCHR1 SLCO1C1 TNFRSF14 CRISPLD2 PEAK1 MRPL17 SRD5A3 SLC29A1 PLEKHH3 YIPF4 NID2 CA1 SDF2L1 SEC11A ZNF559 YBX3 RPL39 NKG7 ARPC2 TIMP1 CPAMD8 CYB5B RPS2 ANXA11 STAC2 FGD4 RPL23 ABI3BP ZFP36L1 HDLBP A2M COMMD6 LAPTM5 SAT1 TRO NAMPT WDR86 RPLP1 PELO ST3GAL1 TACSTD2 TP53I3 POFUT1 C7 FIGN XBP1 STING1 SEMA3F TRIOBP ZNF311 SNX33 ID2 TAL1 NUMA1 TMBIM4 CASP1 SNED1 FXYD5 MOV10 TNFAIP1 HEPH EYA1 NCALD MDFI TBX15 MAGED4 CALR SELENBP1 MORC4 CXCL12 RUNX1 C1orf167 SVEP1 NXF3 PDE1C PLAAT5 ID3 HLA-DOA EDN1 DOCK11 SORT1 DUSP23 PALMD CD209 RAPGEF3 SPCS3 TP63 TMCO1 REM1 FLRT2 SLC16A1 LOXL3 SIVA1 SLC2A10 CCL26 SIGIRR ACTN4 SOX4 GNB2 NIM1K FDX1 C2CD4C C1orf115 KRT17 FHL3 SLC12A7 PALLD CLK1 RHBDD1 SFT2D2 ARHGAP24 SIGLEC10 TBC1D1 MET SVIL NUCB1 PLP2 PTGER3 HSPB1 PTP4A3 PRMT2IP RCBTB2 B3GNT7 CMIP RHOC FLVCR2 CELSR1 LZTS1 SGK1 ITGA9 DMKN MED15 KCNQ3 TGFBR3 NOS3 PHETA2 EPO PDE4D SH3RF3 IL6 GRK5 PSMB8 KRT19 S100A10 TEK DYNLT1 IL18BP NME2 CD59 FLI1 SSR4 PTTG1 VAMP5 TMED2 NFKB2 CA2 SPPL2A UBALD2 LDLRAD2 SYDE1 PLAUR ABCG1 LHFPL2 CHCT1 PLOD2 ABCB1 PDE2A SLIT2 SMTN HBA1 INPPL1 HM13 ADAMTS10 WIPF1 SIX1 RSPH3 HOXB6 VAV3 SMOC2 TNFSF10 GABRE FANCF PKIG MSN TC2N H2AJ EMX2 NGLY1 DARS1 SELENOS PPFIBP1 PLK3 SBNO2 MSX1 AK7 KRT8 PARP12 WBP1L SUMF2 GNG5 VASH1 TACC3 CCM2L SCAMP2 GARIN4 RGL3 NES SPRING1 ANTXR2 MTCP1 ADRA2C SNX3 ADCY4 MAP3K11 ZNF480 EHD4 SAMD9L EEF1D EFNB1 PLEKHA2 SBSPON SLC39A7 TPBG PHLDB2 NAALADL1 TINAGL1 IFI44 RPS16 ZDHHC1 RHOBTB1 ADGRL4 CARD8 PLXNA2 CCNYL1 PANX1 EDA PRF1 NOTCH1 CAV2 TBX2 DPEP2 TSPAN14 TMX1 MAPKAPK2 GZMM SOX18 TPM1 WWC2 ARL15 FLT4 RELA OSCP1 C1QTNF5 CMTM3 ZCCHC10 CASZ1 COLEC10 RAPGEF5 LTBP4 IFNGR1 EHBP1L1 STAT4 WWTR1 TNFAIP2 SMO PLEKHG1 USHBP1 WDR26 ANKRD31 GEMIN8 BET1 PMP22 ADCY5 SIPA1 IL11RA TMEM26 PTGR3 SCNN1A VSTM4 FAM20A OCIAD2 SOSTDC1 ECM1 PRDM1 MAFB MICALL1 POLE4 APOL1 LRRFIP1 NXF1 MYLIP PAM BCAP31 FKBP10 ATG16L2 SMAD5 CD248 ADPRH SLC44A2 HERPUD1 DCTN5 TRIM38 GJA4 ADAMTS17 CUBN NUDT4 RGS2 CDCA7L TNFRSF13B TWIST2 HMOX1 PHYKPL PTBP1 LGALS3BP SEM1 ESPL1 SLC16A3 NQO1 AK4 IL17RD NOSTRIN ITGA8 GRB10 NTN4 CNPY3 TSPAN12 EVC CRIP2 PCDH12 EMCN GATA2 RGPD5 COL1A1 JAM2 MLIP S100A4 NIT2 MCM3 SOBP EGR2 HBG1 SGMS2 RPN2 HIC1 STK32B LDB2 RASA3 ARLN NFATC1 ARSL PFKP KDELR1 MGMT PTPRF ENTPD1 GRB14 CYP27B1 FKBP5 EPB42 HDAC7 FILIP1 PDCD4 PFKL PTPN14 ENOSF1 SAP30L CLCF1 KLF10 BHLHE40 TNIP2 ERMAP FN1 PRELP CRELD2 TEAD2 DRAM1 ARHGAP42 ABI3 E2F3 PTPRK PRG2 JAG1 DIPK2B LYPLAL1 RIN2 LPAR2 EPHA2 PRRX1 NPHP1 LITAF PML PHLDA1 FZD8 SLC25A45 RRM2 AFF1 TAGLN HLA-B CRACR2A CD74 DHRS4L2 ALPL TMC6 PSTPIP2 ANXA5 DCN RILPL2 RASAL2 GIMAP4 SLCO4A1 DGKB B4GALT4 CCDC102A SLC2A1 ADA RREB1 GASK1B VOPP1 IMPDH2 CD9 SPINK5 RHOG TRPV2 KNTC1 TRIB2 PARP14 IRAG2 RPS3 SEMA5A ISG20 KLHDC8B WTIP CCDC50 AGRN MYL12A ETS2 TPO ALPK2 DPP7 CFH ID1 NUP93 LILRB2 CSRNP1 CARD10 ADCYAP1R1 CCDC8 SLC7A5 BGN PLOD1 CLEC18A CARD6 CLEC14A GIMAP8 UTRN MBOAT1 PRSS16 PSME4 COL3A1 SORBS2 RAMP2 RPL12 SLC6A16 HBD PRR5 MYO1B TNFRSF19 AKNA PNMT SGSH STYK1 CPM SF3B5 CTDSP1 LYL1 EYA2 SWAP70 IL15RA MAP3K1 MYO1F GCC2 STAT6 CLDN5 PPP1R14B IFNAR2 KCNAB1 FKBP9 ICAM2 NPNT ERBB2 ADRA1D CD151 MCTP2 GSG1L ARAP3 TNS1 PTPRG GSDMC RFT1 TIPE1 STS ACTG1 LYPD5 MRPS6 CALCRL ZNF26 NECAP2 PDE1B DISP1 UCN TMEM216 TMEM74B CFAP161 DECR1 CASP7 KIAA1217 PLLP SRARP IFI27 CROCC2 BAMBI GAR1 RPL19 STEAP1B NADSYN1 SLC6A5 P3H1 PPP2R5A PIEZO1 ENGASE TH LCLAT1 JAML RBPMS2 MAN1A1 ABCC9 HIGD1B ENG AHR LTF S1PR5 BOC SSR3 MYC LSP1 FSCN1 BAZ1A CREB3L2 IGF2R IPO11 TMSB4X EBF4 AXDND1 KIAA1671 RSRP1 CCN2 BTBD19 LIMS1 FGR PGF HSD3B7 SYNPO THG1L TSEN34 PPM1N ATP2A3 CEBPD RPL35 F13A1 TPK1 HTRA1 NR5A2 TGFB3 NR4A1 SCARB1 TBC1D2B SH3BGRL3 TNFRSF12A ADSS1 LAMC3 MYO1E PXDC1 ARHGEF28 PTTG1IP KITLG P4HB INHBA PTPN7 SOX13 SCRG1 TBC1D22A BCL7C RAB36 CD3E PPM1F BMF VWF IHO1 GMIP ISYNA1 P3H2 FZD4 RASGRP2 IFITM3 TM4SF1 FAM193B HAPLN3 CALHM5 UTP20 SPRY1 JAG2 HYAL2 RIPPLY3 NT5E SOD3 TMTC3 SERPINE1 DNAH11 TESC FRZB FOXF2 LTBP3 EMILIN1 FOLR2 PMEPA1 LASP1 FGD6 SP140L CLIC2 STC2 SOX17 IRF1 ELOVL1 ZNF114 COL4A1 CHRDL2 HLA-F TG ALPK1 HSPA12B RARRES2 MLEC LATS2 IFNAR1 STARD13 COLQ OLFML2B CAP1 PGGHG SHISA5 CDT1 CDKN2A ZMYND15 MEGF6 MANF TNFRSF21 NPM3 EGFLAM SULF2 MFAP2 EXO1 FCGRT SH3RF1 ILK TACC1 TSPAN6 TMSB10 CPNE2 CALHM2 SLC38A10 RPL39L TNFAIP3 CYP39A1 SMCO2 F2R PCMTD1 LMOD2 C5orf15 PLPPR4 TCF7L1 SLC52A3 MARCHF3 WNK2 UGGT2 PLXDC1 ASAP1 RAB8B PARP4 APLN CHST2 UPK3B ZC3HAV1 SOCS2 AMOTL1 SHC2 THY1 EXOC3L1 HHAT LPAR6 NFATC4 SPSB1 TGFB1 HLA-A AGER AMN UVSSA CLCA2 FOXC1 NRP1 ERICH1 PTGFR ALX4 ZDHHC4 RPS15A SPC24 NEURL1B PLVAP PDZD11 XRCC5 CDH13 NRM ITGA7 IL27RA TYROBP SLCO2A1 INKA1 LAPTM4A SMN2 RANBP17 SIGLEC1 C1QTNF7 THSD1 C5AR1 APOL4 COL14A1 COL6A2 LBH VGLL4 LCK FGF18 ACOT9 SERTAD1 CYB561 EHD2 KIF7 MMP15 CD4 TGFBI PHF11 BDKRB2 ADAMTS9 FOXS1 RECQL PKD1L1 GNAI3 RRM2B FSTL3 MYL9 FARP1 ITPA CARHSP1 LGALS3 LGMN CD300A GPC6 MOXD1 PXDN HSPBAP1 MXRA8 SH3BP4 RPS27L FOXO1 DNAJC1 CASP10 RPS9 EIF4A1 ZXDA GNG11 TMEM273 PSMB1 ATP2C2 MYL12B SNAPIN C1orf198 GAB3 ITGA6 IDE MAGT1 CD164 PLCD4 NFAM1 GMFG MMRN2 TJP1 SLC29A4 COL5A3 HJURP FAM20C TMEM106A CNOT12 PPARG SOX11 TES SIPA1L2 SLC12A2 DCTD VSIG1 PNRC1 TGFBR2 PLCB2 ACE WDR93 IL18R1 RHPN1 FERMT2 ZNF395 ESAM PHLDA3 CYRIA CRIP1 ANGEL1 SLC1A5 NPPC CKMT2 PAMR1 GNLY ARRDC4 HK2 CHPF KCNS3 ADISSP ZFP36 CDKN1C LRRC17 POMP CTSC CLDN4 JCAD AAGAB TCIM SDC1 FHOD1 BSG IGF2 SUSD2 SLFN11 ZAP70 ANKRD10 RTRAF SQOR RPL41 SELE FAM221B RPIA KCNN3 BIRC2 IRX5 RTN4RL2 COLEC11 COPZ2 IFITM2 LGALS4 MAPRE1 ADGRA2 RSU1 SLC7A2 MIPOL1 PODXL UBE2D2 HYI TIE1 MYADM ATRAID DUSP1 SH3KBP1 ADGRF5 DSC2 PEAR1 EZR RIPK2 ACTA2 HMGB2 TP53 CRYAA CALHM6 RNF144B FGL1 WWP2 HSPB7 APH1B RBP7 ANXA2 ERICH4 TLE1 AP3M1 RND3 EIF4EBP1 EFHC1 BCL3 PRKX C1GALT1C1 LPCAT1 RASL12 FMOD ITGB1 PITPNC1 SOCS3 VWA3A CETN3 TGIF1 MMP14 WDR5 NPTX2 IER5L PHF10 MLPH SIRAL2 CLEC2B SPRED1 SYTL2 CAPN12 RGS5 SHROOM2 VCAM1 AQP1 SH2D3C ARG2 PODN CLIC1 FAM241A RPL26L1 LIMS2 MAN2B2 FBLN5 GALNT14 MORC2 BYSL RNF135 SNX21 CTSO CAPN8 LSR MAP7D3 RBPMS VPS37B PPP1R3B CYTH4 GRM8 EIF4EBP2 SLC46A3 RPS20 COL18A1 TRAM2 KLHL31 NASP CPXM1 CD14 EPS8L2 GBP3 SYMPK RTL8B VPS41 CHD1L SLC4A2 SMUG1 COX7A1 SVIP MGAT1 CTNNAL1 SUB1 NUP37 CHSY1 ADAMTS7 NEDD9 TRIM45 SNRPG DEPP1 CCN1 SCGB2A1 TGFB1I1 PVR CLXN RPL36 GOLPH3L COL12A1 SIX5 CDKN1A RHBDF1 IMPA2 RPL37 TNS2 ACTB ALKAL2 GALNT10 EFEMP2 CDC20 VIM JAM3 CYBRD1 SLC8A1 ANXA4 VCL MS4A4A SCAMP3 MAP3K8 FJX1 TMEM150C SLC38A5 RRBP1 IGFBP4 UACA LRP10 MCAM MRPL42 MYLK FBXL7 VKORC1 CTNNA1 CCDC102B HECW2 B3GNT2 COL23A1 GPX3 CCND1 TRPC6 CEMIP2 ZMYM2 HSPB3 TMEM164 DAD1 TPX2 EFNA1 GEN1 BHMT ARRDC2 ACLY MDFIC BMP5 ZMAT3 RGS16 POLR2G ST6GALNAC3 RPL22L1 PPP1R26 MRPL23 EPB41L2 MOB1A TNF PPIB CNN1 DNAH9 CPPED1 PTPRB GAL3ST4 RESF1 ANPEP ZWINT STARD8 TNFRSF10B TIMP2 UAP1L1 NIBAN1 FLNA RCN3 NKD2 GIMAP6 TMEM45A GFPT1 ZFX CALU BRCA1 DNAJC3 EPB41L4A PRSS23 TRPM4 VAMP3 SDR42E2 HCLS1 EGFL7 STK24 ECHDC3 ARHGAP25 CYYR1 FRMD3 PGM5 TDRD3 DCPS CDCA2 RGS3 CD63 GNAI2 SGIP1 MAP3K20 PLXND1 DDB2 UBE2Z CAVIN1 PPP1R15A TRAM1 ACSL5 TOR4A NFATC2 LTK RBMS2 RAB20 RXRA RABGAP1 NR1H3 HMX1 TNFRSF10D DTX2 DLL4 CXCL16 LPAR3 INTS7 RGS4 MAFK PRELID2 PRXL2C OLFML3 CACNA1C PYGL MAST3 ZNF700 CLMB NEDD4 HBE1 PPP1R3C SERTAD3 CALD1 C11orf96 ISLR POFUT4 ANO6 MMP17 DOK5 PUM3 ITM2A CD1C PPCDC S100A11 FOXF1 MEAK7 E2F1 ANKRD50 CDC6 TPPP3 IRX3 EGLN3 COXFA4L2 RGCC TMED9 SH3BP2 SOX9 MS4A7 MKRN3 STOM SUMF1
